Paper: PMC6704450
Gene lists read by software from the paper's tables and supplementary files (Rummagene). Names were converted to human gene symbols, whatever the organism studied; row order is not kept.

Column: fj.201900445R.st4.xlsx-Calcium-regulated_proteins-Phosphorylation_sites_on_calcium-regulated_protein_kinases_that_were_significantly_regulated_by_ouabain
Caption: Click here for additional data file
Genes (11): ABL2, CAMK2G, CAMKK1, EEF2K, EGFR, MAP3K7, MAPK3, MELK, PRKACA, SLK, WNK1

Column: fj.201900445R.st2.xlsx-ouabain_regulated_p-sites-Phosphorylation_sites_significantly_regulated_by_ouabain
Caption: Click here for additional data file
Genes (1236): AAK1, AATF, ABCF1, ABL2, ACIN1, ADAM17, ADAM9, ADAR, ADCY6, ADD1, ADD3, ADGRF5, ADGRG6, ADNP, AFDN, AFF4, AGFG1, AHCTF1, AHNAK, AHSG, AIFM1, AJUBA, AKAP1, AKAP10, AKAP12, AKAP13, AKAP8, AKAP9, AKR1B1, ALDH3A2, ALKBH5, ALMS1, ALYREF, ANAPC4, ANAPC5, ANK2, ANKRD11, ANKRD17, ANLN, ANO8, ANXA4, AP2A2, AP3B1, APBB2, ARAF, ARFGAP2, ARFGAP3, ARFGEF2, ARFGEF3, ARHGAP11A, ARHGAP21, ARHGAP24, ARHGAP29, ARHGAP31, ARHGAP35, ARHGDIA, ARHGEF10, ARHGEF11, ARHGEF12, ARHGEF17, ARHGEF2, ARHGEF26, ARHGEF28, ARHGEF5, ARID1A, ARID1B, ARID4B, ARID5B, ARL6IP4, ARL6IP6, ARMC1, ARMCX4, ASAP1, ASAP2, ATAD2, ATAD2B, ATAD5, ATF7, ATG2A, ATG4C, ATG9A, ATN1, ATP13A1, ATP8B2, ATRX, ATXN1L, BACC1, BAD, BAG3, BAIAP2, BASP1, BAZ1A, BAZ1B, BAZ2A, BBX, BCAR1, BCAR3, BCL9, BCL9L, BCLAF1, BCOR, BEND3, BET1, BET1L, BICC1, BICD2, BIN1, BIRC6, BLTP3A, BLTP3B, BLZF1, BMP2K, BMPR2, BNIP2, BOD1L1, BOP1, BORCS6, BPTF, BRCA2, BRD2, BRD7, BRD8, BRIP1, BRMS1L, BRPF1, BRSK1, BRWD1, BSDC1, BTBD7, BUB1, BUD13, BYSL, C11orf58, C1orf198, C1orf35, C1orf52, C2CD2, C2CD3, C9orf40, CACNB3, CALD1, CALM1, CAMK2G, CAMKK1, CAMLG, CAMSAP1, CAMSAP2, CAMSAP3, CARD10, CARMIL1, CARMIL2, CARS1, CASC3, CASP3, CAST, CAVIN1, CBARP, CBL, CBLB, CBX5, CBX8, CCAR2, CCDC186, CCDC34, CCDC82, CCDC85C, CCDC86, CCDC88C, CCDC9B, CCNB2, CCNE1, CCNF, CCNK, CCNY, CCP110, CD2AP, CDC123, CDC16, CDC20, CDC23, CDC26, CDC42BPA, CDC42EP1, CDC42EP4, CDC5L, CDCA2, CDCA3, CDCA5, CDK12, CDK14, CDK16, CDK17, CDK18, CDK5RAP2, CDR2, CDV3, CDYL, CEBPZ, CENPC, CENPF, CENPK, CENPN, CEP170, CEP170B, CEP192, CEP250, CEP43, CEP89, CERT1, CFAP97, CFDP1, CGN, CHAF1B, CHAMP1, CHD4, CHD6, CHD7, CHD8, CHMP2B, CHMP7, CHTF18, CIAPIN1, CIT, CKAP2, CKAP2L, CLASP1, CLASP2, CLIP1, CLIP2, CLK3, CLNS1A, CMTR1, CNKSR2, CNOT12, CNP, COBLL1, COIL, COPRS, COPS5, CPSF7, CRACD, CREB1, CRIP2, CRTC2, CRTC3, CSNK1G3, CSNK2B, CSPP1, CTNNA1, CTNNBL1, CTNND1, CTPS1, CTR9, CTTNBP2NL, CUL3, CWC22, CYFIP1, DAAM2, DAGLA, DAPK1, DBN1, DBNL, DCAF5, DCLK2, DCP1A, DCUN1D5, DDA1, DDX17, DDX19B, DDX21, DDX24, DDX3X, DDX59, DEK, DENND1A, DENND4C, DENND5B, DENR, DEPDC7, DHCR7, DHX16, DHX37, DIDO1, DLG1, DLG5, DLGAP4, DLGAP5, DLX1, DNAJC17, DNAJC2, DNMT1, DNTTIP2, DOCK10, DOCK5, DOCK7, DOT1L, DPF2, DSP, DST, DTL, DUT, DVL3, DYNC1I2, DYNC1LI1, E2F8, EAF1, EBNA1BP2, ECT2, EEF1D, EEF2K, EEIG2, EEPD1, EFNB1, EGFR, EHBP1, EIF2A, EIF2B5, EIF2S2, EIF3A, EIF3B, EIF4EBP2, EIF4ENIF1, EIF4G1, EIF4G2, EIF4G3, EIF5, EIF5B, ELAC2, ELL, EMD, ENAH, ENC1, EP300, EP400, EPB41, EPB41L2, EPHA2, EPN1, EPS8, EPS8L1, ERCC6L, ERRFI1, ESF1, ESPL1, ETS1, EXOC1, F11R, F2R, F2RL1, FAM13B, FAM169A, FAM171A1, FAM241A, FARP1, FASN, FBXO42, FCHO2, FERMT2, FGD6, FHIP1B, FKBP1A, FKBP5, FLNA, FLNC, FLRT3, FOSL2, FOXP1, FRS2, FRYL, FTSJ3, FUNDC2, FXR2, FZD6, FZR1, GAPVD1, GAREM2, GARRE1, GAS2L3, GATAD2B, GBF1, GCC2, GEMIN5, GFPT1, GGCX, GGT7, GIGYF1, GIGYF2, GIT1, GJA1, GLI2, GNL2, GOLGA4, GOLGA5, GOLGB1, GOLIM4, GOLM1, GORASP2, GPAM, GPATCH11, GPATCH2, GPATCH8, GPI, GPR137B, GPRC5B, GPS1, GRAMD1B, GRAMD2B, GRK2, GSK3B, GSR, GTF2F1, GTF2I, GTF3A, GTF3C1, GTPBP1, H1-4, H4C8, HACD3, HADHA, HARS2, HAUS6, HDAC2, HDAC4, HDAC5, HDAC6, HDAC7, HDLBP, HEATR6, HECTD1, HELZ, HERC1, HERC2, HIC2, HIRA, HIRIP3, HIVEP1, HJURP, HMBOX1, HMGA1, HMMR, HNRNPAB, HNRNPC, HNRNPK, HNRNPU, HOMER3, HOOK2, HPS5, HSF1, HSP90AB1, HSPA14, HSPA9, HSPB1, HSPH1, HTT, HUWE1, ICE1, IER3, IK, ILF3, INCENP, INF2, INTS10, INTS13, IQCB1, IQCE, IRF2BP1, IRF2BPL, IRF3, IRGQ, IRS2, ISCU, ITPR3, ITPRID2, IWS1, JAKMIP1, JCAD, JDP2, JPH1, JPT1, KANSL1, KANSL2, KAT5, KAT6A, KAT7, KATNB1, KDM2A, KHSRP, KIAA0319L, KIAA0753, KIAA1143, KIAA1217, KIAA1549, KIDINS220, KIF13B, KIF18B, KIF1A, KIF20B, KIF22, KIFC1, KLC1, KLC2, KLC4, KLF16, KLF3, KMT2A, KMT2C, KMT2D, KMT5C, KNL1, KNOP1, KPNA2, KTN1, L3MBTL2, LARP1, LARP4, LARP7, LAS1L, LASP1, LATS1, LAYN, LDHA, LEMD3, LENG8, LEO1, LIG1, LIMA1, LIMCH1, LIMK1, LIN54, LIN9, LMNA, LMNB1, LMNB2, LMO7, LMTK2, LRFN4, LRP12, LRRC41, LRRC8A, LRRC8C, LRRC8E, LRRFIP2, LSM14A, LSM2, LSR, LUC7L, LUC7L2, LUZP1, LYSMD3, LZTS2, MACF1, MACIR, MACROH2A1, MADD, MAGED2, MAGEE1, MAGI3, MAP1B, MAP1S, MAP2K1, MAP2K7, MAP3K11, MAP3K7, MAP4K2, MAP4K4, MAP4K5, MAP7D1, MAP7D3, MAPK1, MAPK14, MAPK3, MAPK6, MAPK7, MAPKBP1, MAPRE3, MAPT, MARCKS, MARCKSL1, MARF1, MARK2, MARVELD2, MAST2, MAST4, MASTL, MBD3, MBOAT7, MCM3, MCM6, MCM9, MCMBP, MCRS1, MDC1, MDM2, MED1, MED15, MELK, MEPCE, MET, METTL14, MIA3, MICAL3, MICALL1, MICALL2, MIGA2, MINK1, MIS18BP1, MISP, MKI67, MLF1, MLF2, MLH1, MNMIP1, MORC2, MORC3, MPDZ, MPHOSPH8, MPP7, MPV17L2, MPZL1, MRPL41, MRTFB, MSX1, MTA3, MTCL1, MTCL2, MTFR1L, MTMR3, MTOR, MVB12A, MYADM, MYBBP1A, MYBL2, MYCBP2, MYH10, MYL12A, MYO9A, MYO9B, N4BP1, NAA10, NAB2, NADK, NANS, NAV1, NCAPD3, NCAPH2, NCKAP5L, NCOA1, NCOA5, NCOR1, NCOR2, NCS1, NDC80, NDE1, NEDD4L, NEK4, NELFE, NEMF, NEO1, NES, NF1, NFATC2IP, NFIC, NFKB1, NGDN, NHERF1, NHSL1, NHSL2, NHSL3, NIPBL, NKTR, NOLC1, NOM1, NOP56, NOPCHAP1, NOTCH2, NPAT, NRBP1, NRF1, NRIP3, NSD1, NSD2, NSD3, NSFL1C, NSMCE2, NSUN5, NUCKS1, NUDCD3, NUFIP2, NUMA1, NUMB, NUMBL, NUP107, NUP153, NUP188, NUP205, NUP214, NUP35, NUP98, NUSAP1, NXF3, OBI1, OFD1, OGA, OGFR, OSBP, OSBPL11, OSBPL3, OSBPL5, OSTM1, PABIR1, PABIR2, PACRGL, PACS1, PACS2, PAK2, PALM, PALM3, PANK4, PAPOLA, PAPOLG, PARD3, PARD6B, PARG, PARN, PASK, PATJ, PATL1, PAWR, PAX8, PAXIP1, PBK, PBRM1, PCDH7, PCIF1, PCM1, PCNT, PCYT1B, PDAP1, PDCD11, PDCD4, PDE4DIP, PDS5A, PDS5B, PDXDC1, PDZD8, PEA15, PEAK1, PELI1, PFKFB3, PGK1, PGRMC1, PHACTR4, PHF2, PHF8, PHLDB1, PHLDB2, PHRF1, PI4KA, PI4KB, PIAS1, PIK3C2A, PIKFYVE, PITPNM3, PKN2, PKP2, PKP3, PKP4, PLCD3, PLCL2, PLEC, PLEKHA4, PLEKHA7, PLEKHG2, PLEKHG3, PLEKHO2, PLK1, PLPP7, PMS2, PNN, PNPLA6, POLA1, POLA2, POLD3, POLDIP3, POLR1G, POU2F1, PPFIA1, PPFIBP1, PPIL4, PPIP5K1, PPIP5K2, PPM1G, PPP1R10, PPP1R12A, PPP1R12C, PPP1R13B, PPP1R18, PPP1R37, PPP1R9A, PPP1R9B, PPP2R5D, PPP4R3A, PPP4R3B, PPP6R3, PRC1, PRKAA1, PRKAB1, PRKACA, PRKAR2A, PRKAR2B, PRKCD, PRKD2, PRKDC, PRMT2IP, PROSER2, PRP4K, PRPF38B, PRPF40A, PRR12, PRR5, PRR5L, PSIP1, PSMA3, PSMA5, PSMG1, PTK2, PTPN1, PTPN12, PTPN13, PTPN14, PTPN21, PUM1, PUM2, PUS10, PUS3, PUS7L, R3HDM2, RAB11FIP1, RAB11FIP5, RABEP1, RABGAP1, RACGAP1, RAD18, RAD21, RAD54L2, RAI1, RALGAPB, RALGPS2, RANBP1, RANBP2, RANBP3, RAPGEF1, RAPH1, RASAL2, RASSF8, RAVER1, RB1, RB1CC1, RBBP6, RBBP7, RBL2, RBM12B, RBM15, RBM15B, RBM17, RBM33, RBM39, RBM6, RBMXL2, RCC2, RECQL4, REEP4, RELCH, RELL1, RELT, RERE, RETREG2, REXO1, RFC1, RFX7, RGL2, RGL3, RGS3, RHBDF2, RHPN2, RIC1, RIC8A, RICTOR, RIF1, RIN1, RIN2, RING1, RIOK2, RIPOR1, RLF, RNF10, RNF20, RPL26, RPLP0, RPRD1B, RPS10, RPS14, RPS21, RPS3A, RPS6KB1, RPS6KB2, RPS6KC1, RPS9, RRAS2, RRBP1, RRP12, RRP1B, RSBN1, RSF1, RSRC1, RTEL1, SACK1D, SACK1G, SACK1H, SAFB, SAFB2, SAMD4A, SAP30BP, SARNP, SART1, SASH1, SAV1, SCAF1, SCAF11, SCAF8, SCML2, SCRIB, SDF4, SEC22B, SEC31A, SEC62, SECISBP2, SENP6, SEPTIN9, SETD2, SF1, SF3A1, SF3B1, SF3B2, SFPQ, SFSWAP, SGO1, SGO2, SH2D3C, SH3BP1, SH3BP4, SH3KBP1, SH3PXD2A, SHB, SHROOM1, SHROOM2, SHROOM3, SIK3, SIPA1L1, SIPA1L3, SIRT1, SLAIN2, SLC12A7, SLC16A1, SLC1A3, SLC20A1, SLC35B2, SLC35H1, SLC38A12, SLC39A10, SLC44A2, SLC4A1AP, SLC4A4, SLC4A7, SLC7A11, SLC7A6OS, SLC9A1, SLF2, SLK, SMAP2, SMARCAD1, SMARCC1, SMARCC2, SMC1A, SMC3, SMC4, SMG1, SMG5, SMG9, SMNDC1, SNAI2, SNRNP200, SNRNP70, SNRPA1, SNRPD2, SNX1, SNX17, SNX18, SNX2, SORBS2, SOWAHC, SP2, SPAG9, SPECC1, SPEN, SPICE1, SPINDOC, SPIRE1, SPTBN1, SQSTM1, SRBD1, SREK1IP1, SRFBP1, SRGAP1, SRRM2, SRSF1, SSB, SSH2, SSH3, SSRP1, STARD13, STARD3NL, STAT5A, STAU1, STAU2, STIM1, STIM2, STIP1, STK10, STK11IP, STK3, STK39, STK4, STMN1, STOM, STRADA, STRIP1, STRN, STRN3, STX10, STX7, STXBP5, SUDS3, SUGP2, SUGT1, SUPT16H, SUPT5H, SUPT6H, SVIL, SYDE1, SYNJ2, SYNM, SYNPO, SYNRG, SYT7, SYTL4, SZRD1, TAB2, TACC3, TAF12, TAF3, TAF6L, TAGLN2, TALDO1, TANC1, TASOR, TASOR2, TBC1D15, TBC1D22B, TBC1D2B, TBC1D4, TBC1D5, TBC1D9B, TBX2, TCEA1, TCF12, TCF20, TCOF1, TEPSIN, TET2, TEX2, TFAP4, TFDP2, TFIP11, TFPT, TGS1, THAP12, THOC2, THOC5, THRAP3, THUMPD1, TICRR, TIMELESS, TIPIN, TJAP1, TJP1, TKT, TLE3, TMEM115, TMEM201, TMX1, TMX4, TNFAIP3, TNK2, TNPO1, TNRC18, TNS1, TNS3, TOB2, TOM1L2, TOP2A, TOP2B, TOPBP1, TOR1AIP1, TP53, TP53BP1, TP53BP2, TP53I11, TPD52L2, TPMT, TPR, TPX2, TRAF4, TRAFD1, TRAM1, TRAPPC8, TRIM24, TRIM28, TRIM3, TRIM32, TRIM33, TRIO, TRIP12, TRIT1, TRMT1L, TRUB1, TSC1, TSG101, TSR3, TTC28, TTC7A, TWF2, U2AF2, U2SURP, UBA1, UBAP2, UBAP2L, UBE2O, UBE4B, UBN1, UBN2, UBR2, UBR4, UBXN2B, UBXN7, UCKL1, UFD1, UIMC1, ULK1, URGCP, USP10, USP34, USP4, USP42, USP47, USP5, USP6NL, UTP20, UVRAG, VAMP3, VAMP8, VAPB, VCP, VCPIP1, VIM, VIRMA, VPS50, VRK1, VRK3, WAC, WAPL, WBP11, WDFY3, WDHD1, WDR3, WDR91, WEE1, WFS1, WNK1, WTAP, WWC1, WWC3, XPC, XRN2, YBX3, YJU2B, ZBTB21, ZBTB37, ZBTB7A, ZC3H13, ZC3H14, ZC3H18, ZC3H4, ZC3HAV1, ZCCHC8, ZDHHC5, ZFC3H1, ZFHX3, ZFHX4, ZFP36L2, ZFR, ZFYVE19, ZFYVE21, ZMYND8, ZNF106, ZNF148, ZNF217, ZNF276, ZNF318, ZNF451, ZNF462, ZNF507, ZNF512B, ZNF532, ZNF592, ZNF609, ZNF638, ZNF777, ZNF800, ZNF830, ZNRF2, ZRSR2, ZSCAN21, ZSCAN29, ZWINT, ZZEF1

Column: fj.201900445R.st3.xlsx-Ouabain_regulated_proteins-Proteins_significantly_regulated_by_ouabain
Caption: Click here for additional data file
Genes (100): A2M, ABCD4, ABRACL, ACTL6A, AHSG, AKTIP, ALB, ANKRD39, AP5B1, ARAP1, ATE1, ATF7IP2, BBS4, BCL2L13, BNIP2, C3, CACNB3, CBR3, CDIN1, CEP83, CLTCL1, CNST, CPS1, CYB561A3, DDI1, EDF1, EMC10, F2, F5, FETUB, FEZ2, GABPB1, GDF15, GNG10, GON4L, GTF2A1, H2AC21, HS3ST6, IGF2, INIP, ITIH2, ITIH3, KCNMB3, KDM4B, KRT1, KRT10, KRT16, KRT79, KRT9, LAGE3, LAMC2, LGALSL, MCF2L2, MED11, MICU2, MIER3, MRPS33, NLRP1, NR1D2, PAK4, PALM3, PAWR, PAXX, PCYOX1, PGM5, PLAUR, POLG2, PRPS1L1, QSOX1, RAB27B, RASSF2, RHOA, RHOC, RPS21, RRM2B, SCO1, SEMA4C, SERPINE1, SERPINE2, SIX5, SLC35A1, SRA1, SREK1IP1, SURF4, SYT7, TANK, TBC1D9, TMEM184B, TMEM33, TOMM40L, TP73, TRIM65, USF1, VAMP3, VPS13B, VSIR, VTN, WFIKKN1, WNK3, YIF1A

Column: fj.201900445R.nxml--Gene_name
Caption: min after ouabain treatment (T185/Y187 of MAPK1, T202/Y204 of MAPK3, and Y182 of MAPK14; **Table 1**)  Protein kinases’ functional phospho-sites regulated by ouabainMAP2K1MAPK1MAPK14MAPK3PRKACARPS6KB1CAMKK1CDK16GSK3BEGFRMAPK7
Genes (11): CAMKK1, CDK16, EGFR, GSK3B, MAP2K1, MAPK1, MAPK14, MAPK3, MAPK7, PRKACA, RPS6KB1
